Paper: PMC10319845 (part 6 of 8)
Gene lists read by software from the paper's tables and supplementary files (Rummagene). Names were converted to human gene symbols, whatever the organism studied; row order is not kept.

Column: mmc4.xlsx-231_EZH2_pos_NFKB_pos_siE_down-NFKB_siE_Down
Caption: had an absolute value log2 fold change in expression greater than 1 (Figure 2A, **Table S3**)  Table S3. EZH2 regulated and co-occupied genes, related to Figures 2–3 and S3
Genes (218): DDX31 NFXL1 OLA1 NOTCH2 CSRP2 NOLC1 DIAPH3 TGFB2 NFKBIE IL23A PAICS NDUFAF4 CDKN1A AZIN1 CCN2 NUAK2 GPATCH4 USP36 METTL2B MRPS9 KLF12 LZIC MARCKS RIOK1 ATG13 PTPN3 LPP ATP6V1A SLC25A22 H2BC5 RELB TP53 GEM GSTP1 DUT UPP1 SLC43A3 NEDD4L MAFF GADD45B PPIF TRAF4 RBMXL1 ZBTB21 SLC3A2 RBM27 PQBP1 ZBED6 IQCC PPP1R15B ECT2 CEP83 GATAD2B FST CXCL16 QSER1 ANKRD33B HMGB2 FAT4 LPXN ZFAND3 KLHL21 POLR2A NFKB2 PTPN2 CCN1 PPP1R15A SEC24A MASTL TACSTD2 NFKB1 MRPL30 CXCL2 AMER1 NFE2L1 EHD4 CCNL1 LIMK2 ZNF670 TBC1D12 HIVEP2 ZNF3 EPB41 SETD5 ZNF639 GPR176 CBLL1 RRAD MCM7 NFKBIB TRIB2 HDGF ZC3H12A ITPKC DHPS HSPE1 NOC3L TGIF2 HSPD1 CLTC SMG7 KDM6B FUT4 PIGA EGR1 SDC4 TMEM248 INIP ZNF664 SLC1A5 FDPS FTH1 WDR4 EXTL2 NRARP BICC1 TP53BP2 AKAP11 ABCF1 RNASEK ATP6V0A2 PRRC2C SMURF1 ANKRD46 FARSA VPS37B ADGRA3 PHLDA1 ZFP91 ICAM1 ARL4A BCL7A CDK6 LAMC2 PITPNB IMP4 SAA1 GADD45A RHOV WDR74 CNOT9 MCCC2 SLC1A3 NUAK1 NUP153 WNK1 PRMT1 WWC1 UST NBDY STARD10 ZNF33A WDR73 QTRT2 PFAS WAC DDA1 HNRNPU TAF4B USP49 NR1D2 SAA2 CCND1 THBS1 MLLT6 CD83 IL6 BIRC2 LMNB2 SYS1 CDK12 TIFA CANT1 NOCT MAPK14 ERN1 TRAF2 LGALSL ZNF146 HNRNPA1 GLRX5 KLHL5 POMK HNRNPL RPL10 GNL3 NAP1L1 ZC3H12C SEC23B SLC35H1 CDK8 RFXANK PBX2 CCNG1 EIF1 TESK2 SKP1 PIM3 HES1 BRD2 FANCI ZBTB14 SMG9 CDC37 G3BP1 GATAD2A FAM89B AP1AR ABTB2 ARID2 COL12A1 SLC9A8 TFDP1 RMP64 NSA2 BIN3 NIBAN1 BIRC3

Column: mmc4.xlsx-231_EZH2_pos_NFKB_pos_siE_down-EZH2_NFKB_siE_Down
Caption: had an absolute value log2 fold change in expression greater than 1 (Figure 2A, **Table S3**)  Table S3. EZH2 regulated and co-occupied genes, related to Figures 2–3 and S3
Genes (62): HES1 CD83 NIBAN1 ZBTB21 KLHL21 ANKRD33B TGIF2 GATAD2B CXCL16 NRARP NOTCH2 SDC4 EIF1 NFKB1 CDKN1A EGR1 CDK8 NFKBIE PIM3 BRD2 MAFF BCL7A BIRC2 WWC1 TP53BP2 PTPN3 ZBTB14 GSTP1 RRAD WDR4 CLTC CCN2 DDX31 MLLT6 WDR74 H2BC5 POLR2A ZNF3 FUT4 LGALSL NAP1L1 ZNF664 CDC37 BIN3 UST LAMC2 CCN1 RHOV USP36 GADD45B LIMK2 CCND1 NUAK1 ICAM1 SMURF1 ERN1 HMGB2 PFAS NUAK2 THBS1 NFKB2 ZC3H12A

Column: mmc4.xlsx-149_NFKB_pos_siEdown-EZH2_PROMOTER_Only
Caption: had an absolute value log2 fold change in expression greater than 1 (Figure 2A, **Table S3**)  Table S3. EZH2 regulated and co-occupied genes, related to Figures 2–3 and S3
Genes (707): SLC6A1 DLGAP4 XKR4 DIRAS1 VAX1 LARGE2 PKNOX2 RGS19 C2CD4C NEUROG3 MEIS3 PRTG NXPH4 FOXD4L3 LCN10 HTRA3 EBF2 TUBB4A UNCX NSG1 JPH3 FOXL2NB PLXDC2 SNAPC2 ROBO3 MUC1 SAMD11 MACROH2A2 KCNA7 LYPD1 CRACR2B CDH4 SPNS2 TMEM59L BICDL2 ELANE NKD2 HOXB4 DLGAP1 PROKR1 LINGO1 CACNA1C PAX6 ABR SOX3 TMEM121 MDGA2 PHF21B SLC9A3 PRR35 CDC42EP5 TUBB2B CXCR4 FLRT2 ATRNL1 NPPB CACNB4 AMPH SSTR2 TP53I11 ARHGEF7 POU3F1 GBX1 ZFPM1 MAF HES5 TNFRSF18 CNTN4 DEGS2 PSMA1 ZSWIM5 NELL1 BATF3 IGF2BP3 CHRND NKAIN2 CBFA2T3 AQP10 PDE9A GFY KCNH2 GDF1 CACNG4 DPH1 CBX4 GLUL FGFR2 PVALB CNTN2 MLXIPL SOX21 PTH2 GRTP1 ZNF423 NRCAM RAX VAT1L SOX8 P3H3 SRPK2 ZNF623 GCGR RNF157 MNX1 HRH3 KCNMA1 VLDLR FOXD4L6 LAMA1 HOXB6 CPLX1 LDLRAD4 ARMH4 ATP1B2 CRABP1 GRIK3 SLC18A2 COL9A3 LHX5 CERS1 VSX2 NPTX1 NGB DHH MYOCD IGFBP3 ENTREP1 RRAGD EPOP BCL11A ADCYAP1 TTF1 FLT1 SORL1 ATOH8 CADM4 CRLF1 LRRFIP1 LKAAEAR1 LRRC73 HOXB2 GH1 OTX1 LRRTM1 BAHCC1 TPSG1 SVEP1 BHLHE23 IGDCC3 LGI2 FGFR3 LHX6 HID1 PDE5A MKX ITGA11 STXBP6 PLEKHD1 TMOD1 LEF1 DLL1 ANKRD63 FAM43B KCNN1 RAI2 SMIM24 CDH22 ADAMTSL2 HOXB13 EFNB3 SHE ALDH1A3 PRKAG2 PSD2 KIF1A ID2 WNK2 ARNT2 CELF5 KRTAP10-6 NPW NTNG2 SYT6 SYT7 FOXB1 RNF182 NEUROD2 MAPT DGKG PPM1E HS6ST3 INSYN1 WNT3A CACNA2D2 CMPK2 CYS1 SLC15A1 HELT NHLH2 FOXD4L1 SLC8A3 ADGRL1 CELF4 KDELR1 KISS1R PELI2 COLEC12 MECOM KCNK12 ACAN HOXB3 WSCD2 LRRC26 EFNA2 BRINP2 BARX1 NGFR PDGFA TEAD2 GSX2 CNR1 FGF19 KLRG2 RNF152 HOXB9 CDH6 KCNJ5 CASZ1 CDH8 FOXP2 LAD1 NPAS1 PEX16 GGTA1 MYT1 APCDD1 PAX2 WNT11 MACF1 B4GALNT3 EBF3 DLGAP3 PDE10A FEZF1 GRIN3B FAM131B PROX1 HOXB7 BHLHE22 FAM78A GALNT16 SLC38A8 DSCAML1 MEGF11 EPB41L3 SPTB CPZ PLEKHA7 CYP26B1 CMTM8 REEP1 TAMALIN MINAR1 MYRF VWA5B2 VSTM2A GJA3 TTLL6 ZFYVE28 ISLR2 CASKIN1 PAQR5 MPPED2 KCNQ2 CADM1 FOXC1 FARP1 GAREM2 HMX2 TMEM178B TMEM163 RGMA HAND1 NEURL1B CDC27 EFNA3 ZBTB16 GADD45G EPHA7 RBP7 KCNN2 RAB6C ROBO2 SYPL2 SESN3 TPBGL LBX1 LOC102723996 MYCN FOXN4 AQP5 ZDHHC11B RASGRF1 NOTUM CACNG2 HOXB8 EMC10 FGF8 DACT3 CDH23 BMP6 GDF7 SLC1A2 ELMO1 C17orf100 FOXA2 APC2 RPS6KC1 LBH BARHL1 SLC24A4 PROM1 IHH SLC60A1 ENTREP2 PANK4 LRP4 SAMD14 THPO NEUROG1 ADAMTS8 EIF4E1B NKAIN1 HCN4 TRABD2B FOXB2 A4GALT FGF9 DRAXIN KLF14 PTH1R EMX1 TRAF5 ZBTB10 GABBR2 PLAG1 CEBPA ESPN AMER2 FGFR1 PIP5K1B CFAP99 TNFRSF13C SBSPON PRAC2 SYMPK SNX22 SFRP2 SLC24A3 ADAMTS14 KCNH3 HAND2 SP9 GATA5 DSC3 TMEM210 ZIC2 GOLGA6L9 SNCB ESAM KIF26B NEUROG2 SYK NTSR1 HIC1 RIMS4 MAEL EMX2 DOCK8 NPHS1 ST8SIA2 ZIC5 B4GALNT2 GFRA2 PRRT4 ANO2 BEGAIN MAPK8IP2 CDK5R2 VSNL1 SMIM32 RASSF5 SALL4 RHBDL3 PAX5 SLC26A1 DBN1 SMO CCND2 CBLN2 PRRX2 GDF6 PNMA2 PGR CFAP77 RUNX1T1 PDE3B PLPPR1 ATP6V1C2 GPR12 DLL4 PRKAA2 MED31 WDR86 HMX3 ONECUT3 GFRA1 MAD2L2 BMERB1 CHRM4 SUSD4 WSCD1 SOX14 TRANK1 KIRREL2 ALOX15 DUSP15 SYNDIG1L FGF3 PRDM12 LRP3 PIANP HES3 MYOM2 POU3F2 ZBTB7A COMP CYP26A1 EBF1 OPRL1 NAT16 EMILIN2 MCF2L RTN4RL1 WNT7A WNT4 TCHH EDA HOXB5 KCNQ3 PRAC1 CBX8 KCNB1 LRRC32 CITED1 CNPY1 PLXNA4 SLC29A4 IGFBP2 HECW1 NLRP6 TMEM200C MROH5 KANK4 OTOP3 LHX4 NAV1 PABPN1L GAS2 TSPEAR SPOCK2 ALKAL2 DIPK1C LMF1 NTRK3 FBXL16 ILDR2 BLACAT1 SOX2 TFAP2E SLC6A20 SLC43A1 FMN2 ZFPM2 JAG2 GNAL MERTK NFKBIE SCNN1G MN1 RAD21L1 CHRD MMP25 APCDD1L PRSS56 BCAN SCARF2 PDGFRA FSTL4 GRIN2D SATB1 MISP3 MDK COL2A1 ZNF467 GABRD LMX1B FOXA3 DPYSL2 FAM181B HES2 FIBCD1 EGR3 CDHR1 GATA3 SGCZ OLIG1 IRX4 IL17RB MYRIP SV2B C1QL2 EXOC3L4 PIK3CD CHD5 PGBD5 R3HDM4 UNC5A CNTNAP3B NALF1 SLC48A1 DPYSL5 NPAS3 TDRD10 GARIN5A TRPM5 NOL4L ZBTB7C GNAO1 PDX1 COL18A1 NEO1 IQUB ZNF521 ADORA2A TMEM74B NKX2-5 MSI1 NKX1-2 SOX18 C1QTNF4 NKX2-1 ADAMTS7 ARX TPPP BMP7 NTN1 EVL FSCN2 PLXND1 CACNA1G CTXND1 KCNK13 HUNK ISM2 ST6GAL2 SLC47A1 CBS ERG IGF2BP1 BARX2 RBPMS2 KCNK15 LMO1 AXIN2 NOTO GSC ASRGL1 SEMA5B FGF18 SLC30A2 EYA2 TMEM266 KCNK10 EEF1A2 CRHR1 PCSK5 ATP8B2 MAN1C1 INSM1 KCNJ4 EPB41L4A PPP2R2C HNF1B LRRC10B NCAM1 NES RPS6KA2 RFX4 SMAD6 RAB15 TRIM67 NKAIN4 INHBB IQSEC2 GLIS1 GPC4 TESC PKDCC ACHE CHST1 FOXL2 SV2C GJB6 DKKL1 CCDC177 FAM120B DNAJC22 LGR5 SLIT1 SEMA6A SPON1 CATSPERZ DAPK1 EBF4 AMER3 TP73 HVCN1 FOXD4 ATP8B1 ICOSLG CD1D COL15A1 RTN1 ZNF503 CCDC185 RBM20 CREB3L1 KCND3 TPSD1 PTCHD1 MAPK4 FAM43A MYO3A BACH2 SHH WNT6 RNF220 FLT4 BMPER AFF2 GRIN2C ARID3C NTRK2 IGSF21 RNF144A FAM78B ALOX5 CDKN1C STUM TMEM121B LZTS1 FNDC5 PGGHG FEV TGFBR3L SORBS3 ADRA1D RASGRP2 OPRD1 IKZF1 ADAMTS5 DUSP9 EPHB3 LPL SLC32A1 ELOVL2 COBL FOXI3 C3orf70 MGAT3 CHDH DAB1 RSPO1 CDO1 SIX3 HCK PDZD4 ADCY5 SHISA8 CHRM3 IGFBP5 CDX2 DLX3 NRP2 B4GALNT4 TAL1 EN2 PARD6G TTLL9 GRM8 PRTN3 UNC5B SFRP5 TBX1 LHX2 CUX2

Column: mmc4.xlsx-149_NFKB_pos_siEdown-NFKB_PROMOTER_Only
Caption: had an absolute value log2 fold change in expression greater than 1 (Figure 2A, **Table S3**)  Table S3. EZH2 regulated and co-occupied genes, related to Figures 2–3 and S3
Genes (599): STK10 DTX2 SETD5 DDR1 MTCL3 MARCHF3 ANP32E HSPB1 RPS6KA1 RAD18 SPSB1 ACTR3C RP1L1 INO80B MACIR CDC20B KISS1 H1-6 IL1A RFX5 STIM2 ZBTB11 NOTCH2NLA HPF1 MRPL14 HFE OLA1 LRCH3 ARSB LIPT1 SEC24A LAMTOR2 ATP10D CPSF3 ZC3H11A CD109 HSD17B8 C20orf144 ISY1-RAB43 HSPBAP1 FOXK1 RNF217 CAPZA1 NFE2L2 PCDHGA5 B4GALT2 MATCAP2 NTNG1 PPP1R18 SH3RF3 CD38 S100A16 H2AC6 KIAA0040 MFHAS1 SCN11A LPP SRD5A1 STEAP2 BPHL TMEM158 MRPS33 DYNLT4 OR12D1 PLA2G2E TM4SF1 DAXX MXRA8 DNASE1L3 RICTOR MYB ISY1 IP6K3 RAB29 CP UST PPP1R2 BCAR3 JAGN1 CPNE9 TPMT TRAF3IP2 CELF3 DNAJC8 AMTN S100A4 H3C7 RAP2B PARP12 LRRC1 HMGB2 RABL3 DNPH1 PRKCE CFB ATRAID TMEM69 H1-4 H4C12 ECHDC1 MAP4K4 TTF2 IVNS1ABP IGSF3 NPC1L1 STXBP5 NPRL2 ZNF362 UGT1A5 GALNT14 NOTCH2NLC UBA3 CELSR3 AHR RING1 ZNF184 MTURN HYAL4 H2AC16 C5orf15 MARCKS CFLAR AMOTL2 RASA2 NQO2 KCNAB2 PLK3 MMP16 PTPN12 SLC5A6 PPIL6 GPBP1L1 MAP3K20 CCDC28B FER HIP1 KRABD3 OBSL1 GALE ARHGEF38 ST7L SETDB1 GPX1 DZIP3 CAPG C2CD4D ANLN TENT5B SMIM29 SESTD1 KYNU MUC17 SLC25A48 GNB1 CYB561D2 BRAF S100A10 RCC2 CHI3L1 NPHP4 UBN2 GUCA2A MAB21L4 AKR1B15 TJAP1 ELF2 CYB5R1 MTHFR NECAP2 ACKR1 H2BC9 CENPS FTCDNL1 TTC21B CENPS-CORT ACTR8 CCND3 ERBB4 VANGL2 B3GNT5 ZNF436 GRAMD2B GARIN1B NKX3-2 ST3GAL3 FMO4 IL7R CCDC93 TIFA POLM ADAM17 GTF2IRD2B THBS3 AP1S2 WHR1 RAB38 ATXN1 TMEM35B ARL6IP5 FOS COL19A1 TMEM14C EIF4A2 RTKN CKS1B PSMB9 SLC1A3 AGTRAP VGF H2AC21 NMNAT1 KDM1B SFN CAST TCEANC2 TP53BP2 WBP1 VEGFC TXLNB POLR1F RNF103 DARS1 TMEM165 ZNF670 INHA VGLL4 CCDC148 PTRHD1 IL18R1 NR3C2 ATAD2B MBOAT2 FOXP1 MCM7 TAGLN2 DHFR MAD2L1BP ITGB1BP1 NECTIN4 COX18 SCNN1D PDE6D REV3L LONRF1 LAMC2 ELF3 ARID1A PARP1 GADD45A ERAP1 NFKBIL1 NAB1 C4orf33 GTF2E1 SSBP3 H1-1 S100A12 BTG2 MYL5 GFM2 CCDC191 MICOS10 HS3ST1 FAM20C PXDN TRIM41 HPCAL1 MAPK14 FKBP5 JADE2 FHIP1A ZFP36L2 ZNF608 G0S2 ZBBX NIBAN1 C1D THAP6 DCAF8 PXK LMBR1 NOTCH2NLB RPS11 MICOS10-NBL1 CNOT4 PPID ACSL1 STX1A SMPD2 EFHD2 SF3B1 AMT FCMR IRF2BP2 WDR48 RAB13 CCDC24 GPR37L1 SEMA3B TMEM63B GORAB AMACR ARPC1B EZR GTPBP2 EDNRA PPP3CA DRAM2 HSPE1-MOB4 QKI AIG1 MUL1 LAMB3 POPDC3 CDC73 USP45 TRNP1 GINM1 IL15 RPRD2 H4C11 ALPK1 STAT1 RPL39L FSAF1 TET3 RBM47 H6PD GKN1 C3orf22 USP24 CAGE1 ING2 CATSPERE CXCL10 ZNF595 RAPH1 BPGM INKA2 PRR20G CXCL14 DST CXXC4 INO80D WDR70 HLA-F AP4B1 RUFY4 ATP6V1G2 HSPG2 CEPT1 DCANP1 PARK7 IPO9 SPMIP4 ZNF695 PTPN14 SLC25A40 COL8A2 PPAT HOXA4 PCDHGA4 TARBP1 ABCA12 ZNF697 ZBTB7B BTBD19 SLMAP SGO1 MAGI1 PRRC2C TSGA10 NAMPT CEP72 STING1 CLGN CHIC2 IL7 CLCN6 CXCR1 ERGIC1 H3C14 BEND6 ALCAM TMEM217 CAP2 NAA50 CYBRD1 EN1 SCLT1 ANXA5 PILRA MRPS24 MFSD2A EDEM3 KCNJ13 H4C7 COL7A1 PTMA H4C1 MEIS1 CGAS INTS3 ACOX2 GABRR3 H2BC21 DLD TFPI2 SCAMP3 GBP5 TSTD1 COPS7B ATP5ME DCP1A MCFD2 PDLIM7 STXBP3 AP4M1 BHLHE40 GABRA2 IRF2 TIFAB SFT2D2 MSH3 OSCP1 ETV7 ARL4A GTF3C3 ZMIZ2 PCDHGB2 PNISR CDKN1A RNASET2 MAML1 HLA-B CAMK1G HLA-DQB1 TFAP2A RACK1 UBE2H CLIC4 GJB3 FAM180A ZNF318 WNT10A CPN2 MXD3 PNRC1 CIP2A GCA RIMS2 RRM2 DCLRE1B SLC5A9 UBE2T RUSC1 TBC1D22B TNFRSF9 H3C15 H3C11 PTPRU PLOD2 CACHD1 EFNA1 HILPDA ALMS1 COG5 N4BP3 MDC1 HERC3 CLK4 TNFSF18 TLR2 ZCWPW1 H2AC18 SLC26A8 SPATA21 ZBTB17 SRFBP1 MED18 MCIDAS PHF1 ZNF718 ST8SIA4 NAGK ACAD11 COL25A1 STK39 CCDC152 ZC3H12D S100A3 SIAH2 STX11 PHAX UBQLN4 CD80 ABCF1 PLEKHA3 FNDC3B AGXT2 AGR2 GNPAT FARS2 TNFRSF10A COX20 SRGAP3 SLC49A4 RBPJ INAVA DUSP22 PCDHA4 DNAH1 RIMS3 CAMTA1 SHC1 GNG4 TFG KDM4A ITGB8 PNRC2 NEK2 USP37 TUBB KMT2C PTGER4 USP13 SEPTIN8 IRF5 HBEGF TFEB ACTL10 CGREF1 BTN2A1 MTX1 H2AC19 MMEL1 OTUD4 ABHD1 IFIH1 ATP5IF1 CTDSPL ITSN2 ALG6 MRPL24 TACSTD2 NOTCH2NLR TMEM59 CLHC1 PRDM8 EPB41L2 GXYLT2 KIF3C BCL10 TESK2 MOB3C CPED1 HES1 SLC9A9 HBP1 CYREN F3 TAF1B CEP135 PAX8 CDK19 RHOU SLC35E2B MAP3K2 ZNF76 H1-10 ASAP1 NPNT VMA22 ADPRH ZFP42 FKBP7 IL1B DUSP7 TSLIG1 FGR NRM VHL BTN3A2 CSF1 OXTR CLASP1 RNF207 STRIP1 FDCSP TAP1 SEMA4C SH2D5 SLC25A12 ATP6V1A PTP4A2 CD209 SMIM14 MIOS TTC23L

Column: mmc4.xlsx-149_NFKB_pos_siEdown-siE_Down_Only
Caption: had an absolute value log2 fold change in expression greater than 1 (Figure 2A, **Table S3**)  Table S3. EZH2 regulated and co-occupied genes, related to Figures 2–3 and S3
Genes (862): TMEM45A IDI1 MRM1 RPS19BP1 XPOT MCM3 RBBP9 FEM1A CCDC86 SDE2 F11R TRIP13 RPL35 PHF6 PARD6B ANAPC1 MKKS DDA1 PRDM4 LMO7 ISCA1 ARG2 DENR ALDH3A2 HUWE1 GLRX3 EEF1E1 EIF5 TMPPE TBC1D14 MPP7 KDF1 GUF1 BRMS1L AK2 CUTA CLNS1A XXYLT1 IRS2 SNX8 TASOR2 GPN3 GAR1 PPIF POLR2H DPH3 DKC1 AIRIM CIPC RNF114 FAM169A TMEM38A PLD6 ATF1 DPH2 CBX1 SNRPA1 PITHD1 PPIE ZSCAN12 TUFT1 FEM1C LETMD1 GOSR2 KPNA4 CCNG1 CFAP20 RABGAP1 E2F5 DNAJC16 AAGAB PRMT6 NUDT3 UBQLN1 TBC1D24 OTUD6B LDLRAD3 TXNL4B ESF1 CCT6A METTL16 NAA15 MIS12 CYP51A1 ZNF639 UROS HPSE NCOA7 GRPEL1 AKTIP HMGA1 METTL2A PFKFB3 ADAMTS6 YDJC MRPL44 BCCIP CCN1 ATP6V0B VPS13A SLC25A19 FANCM CEBPZ MICOS13 NCR3LG1 BOD1 AP2M1 PSME3 TMX2 SLC20A2 GTF2H1 MGST1 XRCC3 GABARAPL1 AIFM2 ANKEF1 RRN3 TMEM150A RPL24 CWC22 ATF4 RNF103-CHMP3 ENY2 SAR1B UBFD1 PTDSS1 PTPN1 TIMM13 LYN SRSF11 POLA1 TPM2 VMA12 DCAF16 LIF ANKRD11 NPM1 RPS21 POLR3H ASB13 KRT18 PICK1 KIF23 TENT4B UBE4B CDC42 LSM4 DARS2 CCNB1 PDCD11 ZC3H15 TFAM SLC25A38 CCT8 PRMT5 TGDS RAD21 ALDH18A1 COX19 MED22 VDAC2 GADD45B FTSJ3 SMC1A NASP JTB TRAP1 SSBP1 DDX10 AP2S1 ZNF589 NAT9 ZNG1A H4C8 ZNF770 MRPL35 RBM19 LARP1B TPD52 H2AC8 NAT10 GPD1L COA6 RBM12 SORT1 GATC STK4 TMEM201 RFC3 BRAP PDXP JPH1 PELP1 PSMA2 CHMP3 SVIP XRCC2 PSMA6 RFK LUZP1 MTFR1 OXSR1 KDM2A TCF20 BCL7B GPR87 PYCR1 HSD17B12 DKK1 EARS2 MTPAP SSB METTL15 PTGES3 PSMB7 MARVELD2 RHOV IPO5 PACRGL NARS1 RPL39 NIP7 CEP43 UBA2 HSPA4L RPL7 SRP9 ZBTB39 NET1 GULP1 RUVBL1 CDK2 GDE1 LONP1 STRAP PCNP RPL9 CENPV EGLN1 TTLL4 FAM13B CFAP298 HDAC3 TAB2 PABPC4 PREPL SOX9 SQLE UQCC3 MAF1 AP3M1 TXNRD1 FKBP4 SAP18 RTCB MCOLN3 PM20D2 MTARC1 DNTTIP2 DDX18 FBXO41 USP53 NDFIP2 UFM1 MID1 TNPO2 YTHDF1 CUL4A MRPL49 FAM53C GART PDRG1 ITGAE MYC NRG1 C2orf15 ZDHHC17 MDH2 HIGD1A PPA1 G6PC3 CLDN1 MSH2 LRBA GNL3 SINHCAF PERP ANAPC11 PIH1D1 LIPG POLB TIMM10B COQ8A CLUH ZZZ3 ZRANB1 PRPF4 TMEM183A H2BC26 OSGIN1 CCNH HSPBP1 IL12A VPS37B DNAJA3 REPIN1 ZNF165 OSBP PHB1 GNL2 LSM3 MAFG H2BC3 KCTD5 SZRD1 WDCP RNF138 CNOT6 WDR3 BRD7 GSTM3 NAP1L1 KPNB1 ST6GALNAC5 ARAP2 RPL8 TMEM182 RSRC1 PPP4C SLC25A33 CMSS1 MAX ATL2 POLR3F TCOF1 NPM3 OBI1 FTO RNF43 BCAS2 CLP1 CXCL1 RPL35A LTO1 WRN SLC6A8 TENT5B GDA POLR3E ETF1 OCLN NOP14 TFCP2 DHCR7 MRPS15 ZC3H8 ARIH2 RPS29 CDC5L CSF2 SLC16A9 TSR2 MRM3 NEU3 PAIP2B SMC3 DUSP5 POLR1G ZC3H12C RPS6KL1 SGTA HOOK1 PCNX4 ARPC1A PSMD11 SLC25A15 REXO4 H4C13 CILK1 NUS1 RPUSD4 NFYA KARS1 PSEN1 HSP90AA1 CNST TFRC LRATD2 UBE2S RMND5B MRPS26 MTUS1 AJUBA CITED2 RBMX KRR1 WDR36 PPA2 RBMXL1 CDC25A PEF1 PHF5A SUPV3L1 H3C8 XPO6 SAR1A YRDC HEATR3 PSMD1 MRPS16 YWHAQ IMPA1 KRT80 TIAM1 ZNF664 CNN2 TXNL1 NUTF2 SLC22A5 UTP11 SYDE2 ELOC ENTPD6 LAS1L SPINT2 CCT7 H3C2 SCD NT5C3A ATAD1 EIF2B2 SRSF1 POMP CHERP YBX3 UPF1 XBP1 SMIM15 BEND3 NUP160 DCTD SEMA3C RNF41 SRSF6 TIMM44 TMC5 RBM38 PRKACA RMND5A SLCO4A1 RIF1 ZMAT2 PEX5 SIRAL2 MRPL42 NDC1 PPP2R2D OSTC ANKRD1 RSL24D1 MACROH2A1 MRPS17 STK35 ODR4 CLPB KIF21A PSMD8 NUDT21 SKP1 GLS GREM1 STAG1 TARS1 AEN SLC46A1 NLRP2 MYBBP1A ILRUN PKP2 MITF PIP5K1A CCNC NUP88 DHX15 SHROOM3 STK40 HMOX2 TMEM126B NPLOC4 RGS16 FASTKD2 IRS1 URB2 UBE4A NLE1 CDS1 ABCF2 SNRNP27 TLCD4 MYO5B EXPH5 SMIM30 GOLGA3 EIF4G2 UTP18 SEC23IP CYCS JADE1 THBS1 CDR2 FBXW2 KIAA1217 KPNA3 SRP19 NEDD8 PIK3C2A API5 MDM2 DDX6 CCDC124 NOP16 MRFAP1 MAPKAPK5 FKBP9 LSM5 LDHA RPS25 KLF4 SLC9A7 PKN1 BLTP2 PLS1 MAEA PFDN4 IFNLR1 PRMT1 TNPO3 FAM120AOS PVR RPIA STK38 ODC1 LYAR SLC27A2 ABLIM1 TSN IER3 ELP5 HNRNPA2B1 FXR2 ENOPH1 MED4 PWP2 FERMT2 DDHD2 TUG1 ZNF232 IFRD2 MCPH1 TYW3 BIRC5 BMS1 DBF4B E2F1 ATP5F1B MRPL11 TMEM106C SEC23A PFKFB2 BUD23 ASNS PCID2 H2BC11 SLC7A6 PSMA5 HELLS ZNF48 FYRD1 ZKSCAN5 MRPL3 CCL20 CHCHD3 SLC25A17 MOB1A PNO1 TMA7 ZNHIT3 MCUR1 DEK MTHFD2 GPRC5A PEG10 NOL11 TIMM50 JMJD8 COX7C AXIN1 HMGCS1 RPA2 HAUS1 CCND1 TRIM44 FOXK2 UBE3C GRK6 DHX37 FZD3 TMEM64 C8orf33 RBM18 TFB2M NARS2 INSIG1 PTGES2 RAB33B RRP1B TAF2 GFPT1 TRMT11 SLC19A2 YTHDF2 YARS1 PAXIP1 ADGRG6 TDG TUBE1 CDCA5 RAP1GAP2 GPT2 POLR2D AKAP12 DMAC1 NOC2L CD2BP2 APRT METTL5 TMEM156 RDH11 ENTR1 COA7 CDK1 ZFAND1 SELENOI TWNK TAF1A DDX49 CHORDC1 MED10 RC3H2 RBIS EIF2S1 MIX23 SMIM13 TMEM138 ARL8B DNAH14 BLTP3A GPKOW LARS2 LOXL3 EAF1 CXADR PTBP2 PRPF38A HIRA AREG SNRPF OAZ2 NIPA2 PRRG1 SNRPD3 RRP12 PSMC3IP NFE2L3 RNF10 HMGCR AKT2 RPL34 GRWD1 LIMCH1 MLST8 BAG1 PPP1R9A MPZL3 ESRP2 GEMIN5 WWC1 SNRPG GSTP1 NOP56 ZNF473 POLR2C IARS1 ANKHD1 PPT1 NCDN NSMF LIG4 NFE2L1 UTP3 LIN7C SEC11C NEDD8-MDP1 DUSP16 INTS10 PLPBP PA2G4 MRPL13 PMAIP1 HAUS2 CELF1 SLC7A11 BRIX1 SKA3 PAIP2 PSMC5 B3GALNT2 GRPEL2 TXLNG NHP2 CLU TMED9 C2orf68 ASB1 ATF3 SSR3 CYB5D1 LRRC8B PFN2 PSMC1 SLC25A4 PHKA1 MICA PPIB TMBIM6 NAXE PHB2 CLASP2 RNASEH2C NOL6 CHCHD2 AIMP2 ZNF281 PUM3 EHD4 IPO7 RALA TMEM184A GLOD4 POLR1D CREG1 ALKBH5 TBC1D30 FLAD1 MRPL20 ELP1 ECPAS METAP2 MYO1B PEBP1 RB1CC1 VEZT H2BC18 PRDX6 UNG CTR9 PTS RPS3A HEATR1 GTF3C2 SPAG1 ANKS3 MXD1 HMGN2 CACYBP DPM1 WDR77 ARFGEF3 NOL9 EIF2B3 ZSCAN32 SMYD5 TMEM39A TTL RBM8A PLA2G12A DEPDC1 PSMA3 HSPA9 PTCD3 OSBPL11 UIMC1 ZNF195 KANSL3 NFIL3 SMARCC1 CNBP CSDE1 ZNF146 ANXA3 PDIK1L ORMDL1 PPP1CB MECP2 CNOT7 BCL2L13 ASNSD1 FUT1 DNAJC5 TMEM25 PPCDC PDE12 SULT1E1 DPM2 AHCY EBNA1BP2 EDRF1 PRPS1 RNMT BUB1B ACP1 COA4 IFRD1 TIMCC ZMYM4 EXOSC5 RRP9 EZH2 RAB3IP MTG2 WDR43 SMG5 NCBP2 POLE3 SPRTN USP38 HSPA8 BRF2 SLC7A1 LTAP1 SEC22B NUCLEOLIN AGPAT5 POLR1B CPA4 AADAT NECAP1 RHOB MRPL19 BTF3L4 SLC25A25 SLC29A2 ARHGAP29 DEDD2 CHD1 DGUOK MRPS27 STC2 AARS1 BEX1 UTP20 MRPL30

Column: mmc4.xlsx-149_NFKB_pos_siEdown-EZH2_NFKB
Caption: had an absolute value log2 fold change in expression greater than 1 (Figure 2A, **Table S3**)  Table S3. EZH2 regulated and co-occupied genes, related to Figures 2–3 and S3
Genes (51): KCNK4 COMMD3-BMI1 SLC16A6 PCDH1 EGR2 CGNL1 DOK7 POU3F3 SKIL PDE4A RTN4RL2 FOXO6 LRFN5 CALY C11orf96 METRNL FOXF1 C14orf180 COL27A1 SFTPC DUSP8 DENND2A NEUROD1 SCGB3A1 TCF7L1 ACSS1 MAFA LRP2 CKB SCRT1 SEC14L5 ASXL3 BMI1 NDRG4 ALX4 EGR4 AGAP2 MSX1 TMEM151B PAK1 CXXC5 COMMD3 PREX1 WNT1 LGI3 NEURL1 NRN1 RRAD OVOL1 GPR162 PPARGC1A

Column: mmc4.xlsx-149_NFKB_pos_siEdown-EZH2_siE_Down
Caption: had an absolute value log2 fold change in expression greater than 1 (Figure 2A, **Table S3**)  Table S3. EZH2 regulated and co-occupied genes, related to Figures 2–3 and S3
Genes (16): DUSP8 CBX2 EYA4 MATK CR2 PTPN21 GJB2 ATP8A2 GRB10 CBX6 GSE1 GAL WRAP73 ADAMTS1 AIF1L CHCHD7

Column: mmc4.xlsx-149_NFKB_pos_siEdown-NFKB_siE_Down
Caption: had an absolute value log2 fold change in expression greater than 1 (Figure 2A, **Table S3**)  Table S3. EZH2 regulated and co-occupied genes, related to Figures 2–3 and S3
Genes (302): UMPS LSR RPS27A WDR45B G3BP1 NFKBIZ KIF2C SREBF2 RLIG1 PER1 LSG1 CDK8 ZNRD2 TMEM126A EHD1 BNIP3 ELL2 AZIN1 GORASP2 NBDY SELENOT STARD10 SLC35H1 GABPB1 SEPSECS GATAD2A NR2C2AP RPL13A ZBED6 DHRS13 ECT2 ZFAND3 KIF9 SH2D3A MB21D2 GPATCH4 SOCS2 ZNF587B METTL2B DUT SLC43A3 CXCL8 SIPA1L1 SEC23B PDCD2L BCAT1 AMMECR1 TRAF4 RCHY1 SNRPE FAM89B PFAS SLC25A26 SACK1B RPS19 DDHD1 XPO1 PIM3 TGFB2 CHEK1 IQCC TAF8 MTFP1 CFAP251 AMER1 YARS2 LZIC EFTUD2 SNAP23 RGS2 HYPK SAMD10 SLC36A4 EREG MASTL UPF3B PSMD13 GLRX5 MAPKAP1 CDK12 POLR2I PDCD5 MCCC2 UPF2 RBM27 RPL23A MBOAT7 SRSF2 EPS8 MLLT6 MBP CD55 CDC37 DBF4 WDR4 ZNF740 RNF126 TBL1X RPL6 RMP64 RFXANK SMURF1 PPP1R15B NFKB1 PRPF3 PPP5C EIF5A TRIB3 ARL14 GPR176 ZBTB21 QTRT2 PPTC7 RIOK1 NRARP PPP1R15A TINAGL1 BRD4 GCLC LMNB2 BTG3 PRSS8 JMJD4 KLHL18 NHS VDAC3 ARL1 ATF5 DNAJC10 CHAF1A COL12A1 IL6 CDCA7L HNRNPC PFKM DMBT1 NGRN CYB5A GTPBP4 TPD52L1 RCC1 GOT2 TRMT61A NOLC1 HS6ST2 TTLL12 NSA2 BAIAP2L1 RPL10 TMEM14B BRD2 DDX39B ARID3B PRDX4 BYSL H2AC14 ENAH FASTKD5 UBA5 DUS4L RBM17 RABEPK MED20 DUSP8 PDAP1 DDX21 SRPK1 PITPNB CEP83 HSPD1 CCNJL JUN RINT1 PSMA4 PBX2 POC5 KDM6B SURF6 AP3S2 WAC LGALSL BCR ARL14EP TGFBRAP1 SLC3A2 SMS MREG NOTCH2 DDRGK1 TMEM248 DOT1L TM7SF2 NUDT15 ZNF24 SMG9 AP1AR ANKLE1 CENPO DHPS CENPU PTGS2 H3C10 NR1D2 FARSA NOCT H4C4 NDUFAF8 GGCT EPB41 EPHA2 SPEN PIGA POMK WDR73 SLC16A1 RBBP4 HNRNPR H2BC5 RPS5 MEPCE CLOCK PAM CBLL1 DCLRE1A PAICS EIF1 RPS7 RUVBL2 TAF1D DNAJB2 PPP2R2A NEU1 GGA1 FDPS RSL1D1 DDX20 WDR75 MAZ HACD2 NIPA1 FOXA1 RARS1 YEATS4 H2BC14 CXCL16 USP7 SEH1L SACK1G KLHL5 CNOT9 EED JUND ARMC5 NSUN2 EPCAM HSPE1 ARID2 IMP4 MKI67 NUP153 ACBD6 NOP9 BKGD TFDP1 HNRNPU LYRM4 NOC3L SLC1A5 UPP1 DHX30 PTPN3 PKP4 MAFF CNNM3 CNOT1 ZDHHC18 ADGRA3 H4C3 H1-5 H2AC20 NFXL1 MAFK BSDC1 CANT1 BUD31 NAA25 KLHL21 GCFC2 DDX31 DXO DDX47 TMEM120B NAF1 ZKSCAN8 BCL7A H3C1 PTPN11 ATG13 AURKA TBK1 MARCKSL1 CTC1

Column: mmc4.xlsx-vs_H3K27me3-EZH2_NFKB_H3K27me3-
Caption: had an absolute value log2 fold change in expression greater than 1 (Figure 2A, **Table S3**)  Table S3. EZH2 regulated and co-occupied genes, related to Figures 2–3 and S3
Genes (62): TRAF1 AXL PLLP CYB561 TRIB3 RNF207 APBB2 KLHL36 PARP8 MEIS2 NDNF IRF1 PDE4A PTPRU PFN1 CKAP4 UNKL EPB41L4B CA11 VGLL4 HSPA4L STAT5A NFKBIA CDC27 RTN4RL2 SEPTIN8 KANSL1L DTNA IGDCC4 FLNA CIRBP C6orf62 H1-4 IER5L FMNL3 MAP3K5 NR3C2 SLC31A2 HHAT PLEKHA1 CREB1 KCTD11 EIF4A2 HMGXB4 SLC35E1 BNIP3 OAS3 JUN ZHX2 CAMK1D ELFN2 IMMP2L S100A6 C2CD2 CHST15 LIMD2 NR4A1 CCDC122 ARRB1 ARHGEF40 MARVELD1 FCHSD2

Column: mmc4.xlsx-vs_H3K27me3-EZH2_NFKB_siEZH2_Down
Caption: had an absolute value log2 fold change in expression greater than 1 (Figure 2A, **Table S3**)  Table S3. EZH2 regulated and co-occupied genes, related to Figures 2–3 and S3
Genes (65): ZNF664 HES1 PTHLH ANKRD17 FUT4 KRT7 EIF1 TRRAP NOTCH2 CAMTA1 DNER BCL7A WDR4 UST NFKB1 ZC3H12A RPS10-NUDT3 ACOXL KLHL21 THBS1 CCND1 EGR1 NUAK2 PIM3 MED26 SLC43A2 ZNF3 RHOV NAP1L1 GATAD2B RPL23A DDX31 CDKN1A PINX1 SMG6 INPP5A KCTD1 BIRC2 TGIF2 HMGB2 WWC1 MAFF WDR74 INSR CDC37 BIN3 CCN2 CXCL16 PFAS USP36 KDM6B MCOLN2 NRARP TACC2 BRD2 LAMC2 MLLT6 GADD45B TTLL4 GSTP1 TMEM45B NIBAN1 ZBTB21 POLR2A RUNX1

Column: mmc4.xlsx-vs_H3K27me3-Common
Caption: had an absolute value log2 fold change in expression greater than 1 (Figure 2A, **Table S3**)  Table S3. EZH2 regulated and co-occupied genes, related to Figures 2–3 and S3
Genes (19): NUAK1 SDC4 LGALSL CD83 PTPN3 RRAD ERN1 LIMK2 SMURF1 H2BC5 CLTC CDK8 NFKBIE TP53BP2 ICAM1 ANKRD33B CCN1 NFKB2 ZBTB14

Column: mmc5.xlsx-siRelA_RNAseq-siRelA_Up
Caption: and Table S3. EZH2 regulated and co-occupied genes, related to Figures 2–3 and S3, **Table S4. EZH2, RelA, and RelB co-regulated genes, related to Figures 3 and S3**  Table S4. EZH2, RelA, and RelB co-regulated genes, related to Figures 3 and S3
Genes (653): TSC1 PSAP SLC35F6 NUCB1 TBL1XR1 CA11 ADAM19 BROX ADGRE5 ZNF644 CPNE2 RAI1 SPCS3 HEG1 ITGB4 MAMDC2 DEDD TMEM229B ASAH1 LCOR IFIT1 FNIP1 CNOT6 CLDN7 GCLM PPP3CA SPIRE2 P3H4 FZD4 ZNF76 RAB37 DHX58 DHFR2 RGL2 MXD4 GSN SH3D19 FBXL20 SEMA6B ICA1 APOL1 CYBRD1 ID3 SPIRE1 KRT19 RNPEPL1 CNOT11 PKP3 CARNMT1 ATXN1 SECTM1 LRRC15 CALD1 CTSD DBNDD1 CC2D1B OTUB2 C6orf62 BMF HINT3 PLAAT4 CD22 HSPG2 LGR4 MAGED1 CHST12 MYD88 SLC40A1 LTBP3 ORAI3 MAP3K14 NCOA2 EMD OXSR1 ECHDC1 ABTB1 TUBA1A EVI5 RAVER2 RGS4 G6PD RMND5A SEL1L SMIM13 MYO18A ADGRF1 E2F2 RDH10 ASB13 TMEM106B HMGCS1 TMEM37 UBE2K FAM234A PIP5K1C B3GNT3 CTNNB1 SMN1 CBX5 CHORDC1 HGSNAT RXRB ABI2 IDUA LYN BMP4 SYT2 CCNE2 ELFN2 CYP1A1 CLTCL1 PSKH1 CEMIP2 VAT1 SRGAP2 KLHL24 SIGIRR SACM1L SYNE2 FAM234B DGLUCY NHSL3 CYP2S1 PRR12 EDEM3 PIK3C2B CUL9 MST1R DAZAP2 VSTM2L ARHGEF10L HIP1 SPRYD3 ERCC6 POLE3 LUZP1 MIDN NPAS1 SEC24A XPNPEP3 PAN2 PKD2 THBS1 NEDD9 AFF3 LMLN RAB14 IFIT3 SNX12 ACSF2 DPY19L1 ADAMTS15 ARHGEF4 LAMB2 AKR1C1 VAC14 SSH3 KHNYN RNF208 MLLT6 CDK15 CDC34 EBF4 ARL6IP1 PLCD3 ZFHX3 H2AX KDM5A IRS2 DDX60 PI4KA CHD8 NACC2 SPTAN1 VKORC1L1 TMEM263 MAP1B SLC7A11 FAM8A1 FAM135A NDC80 FSCN1 TNS1 PBXIP1 SCARA3 ZNF362 TNRC6B NEU1 NR3C1 NEURL1B SLC38A7 COL18A1 DYRK1B LAMA5 MID1 KLHL15 IER5L SPINT1 CERT1 DRAM2 AGR2 DIP2B TMEM38A MIER1 CLIC3 NEO1 AKNA LMBRD1 IFI44 RCSD1 CYC1 ANKFY1 FTH1 UBA7 NAV1 ZNF397 HMOX1 PCYOX1 CYB561 IQSEC2 SEC23A IFIH1 RHOB KDM5B LZTS2 NAPRT COL7A1 SNCG PARP4 CAPN5 CSRNP3 ARRDC1 FBXO8 KIF3B STXBP5 CALM3 PRLR LFNG RTKN TXNIP ADORA1 PTPN12 ARL1 TGFBI AGTRAP RTN4R PHLDB1 KIF3C POC1B COL1A1 EI24 TECPR2 LLGL2 MAP2 PXK CMKLR1 NLK RAB3D RAB8B OTUD5 PLXNA3 TMEM181 MGAT4B SESN3 RAB5B TFAM RNF141 REXO1 GLI2 VIPR1 FAM222B FHIP2A HID1 HECTD2 HERC6 FBXO2 KLHL36 PTBP3 GABPB2 SLC37A2 POMT1 PEG10 BFSP1 SNN SYNPO CERS4 SEPSECS SORL1 RUSF1 STK38L INTS8 MAPKAPK5 ZC3H18 ALS2CL PIP5KL1 NDUFAF3 ATOH8 DNAJB4 STARD7 USP38 GPER1 NADK2 TTYH3 STAT2 MEST FOXQ1 DNM1 AMDHD1 ID1 LPIN2 AKR1C3 DDR1 FLVCR1 KIAA0319L CREBRF TM9SF3 TM7SF2 SCML1 PIK3R1 ANGPT1 SLC17A5 MAP9 HFE PLEKHB1 RMDN1 NCEH1 FIG4 BRD3 AHNAK2 PAK1 OASL SLFN5 KCTD18 TLK1 SH3TC2 COMMD2 SHC3 RBM7 SEMA3F HVCN1 NCKAP5L NOXA1 IDH1 ZHX2 SCNN1A SLC22A5 LANCL1 COL1A2 EEF1A2 NNT FKRP KITLG ATF7 NMRK1 SLC35B4 MANSC1 DSTYK TBC1D16 ALDH3B1 KLHL22 MAP2K6 MYORG ZCCHC24 DCK NIPSNAP1 PIP4K2B CDC42BPG VSIG10 KLF13 CEP250 JARID2 PDCD4 DDX52 DNAJB14 SIPA1 DBR1 FAM43A COPB2 ACBD5 E2F1 CRIM1 ZNF652 GREB1 S1PR2 SKP2 TPP1 RRM2 SLC16A13 SARAF COL8A1 ATP5PB NECAP1 MOB4 KCNK6 ZSCAN31 EPHX1 RALGAPB SLC48A1 NOL4L OTULINL FBN1 ANKEF1 ARHGAP21 STXBP3 SMARCA2 PPIC TNS4 PAQR8 HERC5 SCN1B THBD MAP3K12 LRP5 SH3BP2 IRX5 FNDC3B RPH3AL PLEKHG4 CPT1C COL5A1 KCNAB2 CLU STMN1 AGO2 MAPRE2 MAP3K1 CCDC191 MAGED2 C6orf120 GLMP RNF213 B3GALT6 ERAP1 RNF224 PNRC1 SH3PXD2A MXD3 CPOX AVL9 ASIC1 CUEDC2 CHPF ARAP3 PIR VGLL3 CA12 C5 STAT6 VPS41 ZMIZ1 MEGF8 FRAS1 EMC2 RETREG3 TRIM14 PCYOX1L GALNT5 HIPK3 BRWD1 ME1 TRPC1 MMP11 SPDEF TTC17 ARHGEF40 RGS14 SORCS2 CNTNAP1 HSDL1 GBA1 PTPRJ ARL8A RDH11 PRMT2IP PBX1 CERCAM NRP1 PLEKHH1 EXT1 RIC1 CDK5 RPA1 POLR3G PRRC2B MISP MARK4 AGO4 LMO7 MND1 PITHD1 MRS2 EPDR1 CPEB2 NMNAT2 CCDC107 SEMA7A CDC25B ALDH3A2 SBF2 GGCX SLC36A1 CYTH4 HSDL2 TTC3 CHD3 POMT2 B3GNT9 PSMB2 CRISPLD2 GIGYF1 PLCD1 PTPN3 FDX1 RAP1GAP UAP1L1 PIMREG GOLGA1 CYSRT1 EEIG1 SLC25A13 LPAR2 C1QTNF6 TBC1D2B NUMA1 ACSS2 NUP210 FPR1 MMP14 CLSTN3 MTMR11 LAPTM5 OSBPL5 TRIM37 SPTBN1 ABCA7 DPY19L4 ANXA4 VCL SERBP1 IL13RA1 DCUN1D4 VWA1 CARHSP1 PRKACB PDE4B MELTF SYTL1 MCOLN3 UBE2H SRGAP2C CYP4V2 MRPS33 HS2ST1 TAF13 TNFRSF12A TNNT1 ADIPOR1 BAP1 FAT4 YPEL3 GCC2 KBTBD6 WEE1 RRAGD CCNJ CGGBP1 RAB17 PTPN4 MED19 ALOX5 CCNF TRANK1 WDTC1 ARMCX2 SMAD7 NPTXR LAMA3 AP2A1 L1CAM GALNT10 ADAM10 LTBP4 NRSN2 FUCA1 ADAM9 RFK LRP1 ABCC3 RECK DCAF5 AFAP1L2 DLG5 ZMYM3 PGAP2 PRAG1 CEP192 TIMP4 PCNX2 MEGF9 PTCH1 BRF1 TCAF1 COL4A2 ANGPTL2 PKN2 ERLEC1 PTK2 LPCAT2 CELSR2 HNRNPUL1 RB1 RNF13 TUBA4A HECW1 GALNT3 CA2 CHIC1 RC3H2 FUT4 ADAM17 C2orf68 ISG15 TRA2A TAF11 EXOC4 SLC30A7 EXOC6B MAP3K11 XIAP CKAP4 SAMD9 CDC14A ZER1 ZNFX1 IFIT2 SGPL1 GM2A ADAR CDKN1B LRP8 LMNB1 MED20 STING1 SLC44A1 HIKESHI EPB41L1 BMPR2 ACSS1 TNS2 RNF149 R3HDM4 TRIB1 RTL8B
